Paper: PMC13513728
Gene lists read by software from the paper's tables and supplementary files (Rummagene). Names were converted to human gene symbols, whatever the organism studied; row order is not kept.

Column: v1.xml-Table_3-Gene
Genes (16): NFATC1 PDGFRA SPSB1 TTC28 TRIM15 APOL1 BACH2 TRIM10 ID4 ADCYAP1 SLC5A11 HGF HAS2 TTC34 ZNF546 SOX1

Column: v1.xml-Table_2-Gene
Genes (11): PTPN22 BLK TNFAIP3 ITGAM FCGR2A TNFSF4 FCGR3A IRF5 HLA-DRB1 STAT4 BANK1
